Source: Rummagene, which extracts columns of genes from supplementary tables. Genes are given as human symbols even where the study used another organism, and not in the table's order.

Genes (11): BDNF, FAIM2, FTO, GNPDA2, KCTD15, MC4R, NPC1, PCSK1, PRRC2A, SEC16B, SH2B1
Column: pone.0056472.s001.doc-0-Table_S1_Associations_of_11_variants_with_waist_circumference_WC_and_weight_to_height_ratio_WHtR_in_Chinese_children_2
Caption: GNPDA2 rs10938397 and GRS were statistically significantly associated with both WC and WHtR (3.09×10−12<p<0.001) (**Table S1**)  Associations of 11 variants with waist circumference (WC) and weight to height ratio (WHtR) in Chinese children. (DOC)  Click here for additional data file

Paper: PMC3570414
